Gene lists read by software from the paper's tables and supplementary files (Rummagene). Names were converted to human gene symbols, whatever the organism studied; row order is not kept.

Genes (482): AANAT, AARS2, ACOT7, ACTL7A, ACTR1B, ADAM9, ADCY10, ADCYAP1, ADGRB1, AGK, AIPL1, AIRE, AKT3, ALS2CL, ALX4, ANAPC1, ANGPTL1, ANP32A, ANXA13, AP2M1, AP3B1, AP3M1, APOD, ARHGAP21, ARHGAP8, ARHGDIB, ARL5B, ATOH1, ATP5MG, ATP6V1F, ATXN3, AXIN2, B3GNT4, BABAM2, BAHCC1, BBOX1, BCAR3, BCL11A, BCL2, BEX3, BIK, BLNK, BLOC1S1, BLZF1, BMP5, BNIP3L, BRIX1, CBY2, CCAR1, CCDC6, CCDC88A, CCDC88C, CCNA1, CCT7, CD14, CD36, CD38, CD3E, CD7, CD79A, CDC40, CDCA8, CDH18, CDK10, CDK16, CDK3, CDKL1, CDKN2D, CFD, CHFR, CHGB, CHRDL2, CHRNA1, CIB1, CLASP1, CLIC4, CLIP2, CLK4, CNOT9, CNTNAP4, COG3, COL14A1, COL6A2, COMMD3, CPSF6, CRH, CRYAA, CSNK2B, CTSC, CTSE, CTSH, CUL5, DAB1, DAB2, DAO, DAZL, DDX1, DDX11, DDX3Y, DDX54, DEDD2, DHX15, DHX58, DIS3L2, DKK1, DLG5, DLX5, DMBX1, DNAJB11, DNAJC14, DNAJC3, DTX3L, DUSP26, DYNLRB1, DYNLT1, EBAG9, EBI3, EDARADD, EDNRB, EEF1D, EEF2K, EIF2B3, EIF3L, EIF3M, EIF4E2, ENTREP1, EPC1, EPHA1, ERAP1, ERCC4, ETNK2, EXT1, FABP5, FAM135B, FAM32A, FAP, FAS, FASTKD5, FBXO21, FBXW4, FOSL1, FRS3, FSIP2, GATA4, GATD1, GCHFR, GFI1, GJA3, GKAP1, GNAS, GNG4, GNG5, GOLGA4, GP5, GPD2, GPNMB, GRAP2, GRID1, GRID2, GRIN2C, GRIPAP1, GRK4, GSC, H1-0, HAND2, HCLS1, HDHD3, HECTD1, HEY1, HIGD1B, HIVEP2, HJURP, HLA-DOB, HLA-DRB5, HNRNPAB, HOXA9, HSF2BP, HSPB3, HSPD1, HSPE1, HTATSF1, HTRA1, HTRA2, HTT, HUNK, IDUA, IFI27, IFIT1, IFNA8, IFNGR2, IGLL1, IKZF4, IL22RA2, IL25, INCENP, INPP5B, INSIG2, INTS4, IPO5, IRAK1BP1, ITGAD, JAKMIP2, KAT2A, KATNA1, KCNG2, KCNG3, KDELR1, KDM5B, KIAA0408, KIF13A, KIF20A, KLF2, KPNA2, KRT14, LAMA4, LAMB1, LAMB3, LBR, LDB1, LENG1, LHX9, LIPE, LOXL3, LRP1, LRP6, LSM14B, LTB4R, LY6H, LY96, LYL1, MAGOHB, MALL, MAMSTR, MAN2B1, MAP3K1, MAP4K4, MAP7D1, MBTPS1, MC3R, MED12, MEIS3, METTL1, MGAT4B, MID2, MN1, MNAT1, MNS1, MRPL38, MSI1, MSLN, MTCH1, MTFR1, MTMR8, MTUS1, MUS81, MUSK, MYB, MYBBP1A, MYCBP, MYLK, NACC1, NARF, NBAS, NCAPG2, NDE1, NDRG2, NFIA, NFIC, NKX2-2, NLGN4X, NLN, NOD2, NOP2, NOS1AP, NOVA1, NOXO1, NPAT, NPC2, NPM3, NR1D1, NR2F2, NR2F6, NRG1, NRGN, NRSN1, NTNG2, NUDT18, NUDT21, NUP133, NUP50, NUP54, ODC1, ODF2, OGT, OLIG2, OTUD7B, P2RY2, PACSIN2, PAFAH1B2, PAK1IP1, PAK3, PBRM1, PDCD10, PDILT, PDPN, PDZD4, PECR, PEX14, PGRMC1, PHGDH, PIGA, PIK3CA, PIK3R3, PIM2, PITX1, PKP3, PLA1A, PLA2G1B, PLA2G2A, PLA2G7, PLAGL2, PLCB1, PLCD1, PLEK, PLK2, PLSCR4, PLXND1, PMEPA1, PMP22, PNRC1, POLE2, POLL, POU2F2, POU4F2, POU5F1, PPP3CC, PPRC1, PRDM1, PRKAA2, PRKD1, PRKRIP1, PRMT5, PSENEN, PSG5, PSMA4, PSMC5, PSMD5, PSME3, PSORS1C2, PTGFRN, PTTG1IP, PUM1, PYCARD, PYDC2, QPRT, RAB11FIP3, RAB2A, RAB5A, RAD9A, RAI14, RAP2B, RASSF2, RAX, RBCK1, RBM17, RBM19, RCHY1, RDH5, RECK, RELL2, RHEBL1, RIPK3, RLN2, RLN3, RNPEP, RPL10, RPL12, RPL35A, RPLP1, RPS16, RPSA, RRAS, RUVBL1, RWDD1, SAA2, SAMD4B, SAMD8, SATB1, SCN10A, SCN4B, SCYL1, SEC24C, SERBP1, SERPINB12, SERTAD1, SF3B2, SGK3, SHARPIN, SIK1, SIK3, SLC12A1, SLC1A1, SLC35E1, SNAP23, SNF8, SNRPA, SNX20, SNX22, SORT1, SPN, SPRED1, ST7, STAG1, STX11, STX17, STX18, SUCLA2, SUCLG1, SUMF2, SUPT7L, SYNPO, TAF1, TAF1L, TAF4, TBC1D4, TBCD, TCF12, TCF3, TEK, TEKT4, TFB2M, TGFB2, TGIF1, TGM2, THAP11, THBS2, THNSL2, TIAM2, TICAM2, TIMM8A, TLL1, TLX2, TNKS, TP53AIP1, TPR, TPT1, TRAF3, TRAF4, TRAT1, TRIM69, TSEN34, TSSK3, TTBK1, TUBA8, TUBG1, TWIST1, UBA1, UBA2, UBE2E1, UCN, ULBP1, UNC5A, VAMP4, VEGFA, VPS13D, VSIR, WAC, XCL2, XCR1, YTHDC1, ZC3H12A, ZCCHC8, ZDHHC6, ZFYVE9, ZMIZ1, ZMYND19, ZNF263, ZNF287, ZNF408, ZNF484, ZNF607, ZNF622
Column: 12859_2017_1969_MOESM2_ESM.xls-Sheet1-Unnamed_15
Caption: Table 3. The precision, recall and F-measure of CPL algorithm based on RGFSN are 0.3**2**  PredictedComplex.xls is the prediction results of CPL algorithm based on RGFSN. (XLS 622 kb)

Genes (438): ADAM33, ADAM9, AFDN, AGA, AGTR1, AIRE, AK5, AKR7A3, ALG10, ALG13, ALS2CL, ANAPC5, ANK3, ANP32B, AP1S1, AP3D1, AP3M1, APOA2, APOD, APPBP2, ARF4, ARHGAP1, ARL5B, ASGR2, ATP4B, AVEN, AVIL, AVP, AXIN2, BAHD1, BAZ1A, BCL9, BHLHE40, BIK, BMAL2, BMP8B, CA12, CARM1, CASKIN1, CASP2, CASP3, CASP4, CAVIN1, CCDC136, CCDC89, CCL21, CCN1, CCNA1, CCNK, CCNO, CCR3, CCR8, CD14, CD200, CDAN1, CDC42EP3, CDCA5, CDK10, CDK2AP1, CDK5RAP3, CDON, CEACAM1, CEACAM8, CEP350, CFD, CHAT, CHD1, CHRNA5, CHRND, CIZ1, CLTCL1, CMKLR1, CMYA5, CNN2, CNOT12, CNR2, COMMD4, CPSF3, CREB3L3, CRYBB3, CSE1L, CSF2RA, CSNK1G3, CTSD, DCAF12, DCX, DDX49, DHX37, DIO2, DLG2, DLGAP3, DNAJA3, DNAJB9, DNMT1, DOCK8, DTNB, DYNC1I2, ECT2, EDA, EGR1, EIF2AK1, EIF3I, EIF5A2, EMID1, EMP3, ENTR1, ETV1, ETV6, FABP5, FAM135B, FAM50B, FANCA, FANCD2, FAP, FASTKD5, FAU, FBXO21, FBXO33, FBXO8, FDXR, FEN1, FKBP10, FMR1, FNBP1L, FRAT2, FUBP1, GALNT13, GDF9, GLE1, GMCL1, GNG2, GNG3, GNL3, GORASP2, GSTM3, GTF2A1L, GTF2H1, GTPBP1, H3-4, HBP1, HCK, HDAC7, HEY1, HEY2, HIF3A, HLA-A, HLA-DRA, HLA-DRB4, HMGXB4, HNF4G, HOMEZ, HSPA8, HSPB2, IAPP, IFIT2, IGLL1, IKZF4, IKZF5, IL17B, IL2, IL5RA, ING1, INPP5A, INS, ITFG2, ITIH4, ITPK1, JUND, JUP, KCND1, KCNG3, KCNH5, KCTD15, KCTD17, KDM1A, KIF17, KIF20A, KIF5B, KIR2DL2, KIRREL1, KLHL12, KLK13, KPNA5, KREMEN1, KRI1, LAIR1, LAMC1, LCP2, LFNG, LIN7A, LOX, LRFN1, LTBR, LUC7L3, LY6H, MACF1, MAFA, MAGEA11, MAN2B1, MAP3K1, MAP3K13, MAP3K9, MAP4, MAP7, MAPK7, MAPK8IP3, MAPRE3, MATK, MAZ, MCM3AP, MED28, METTL9, MEX3B, MFAP4, MLLT1, MNS1, MOAP1, MRPL38, MRPL44, MS4A3, MS4A7, MSH6, MSN, MT1F, MT1G, MT1H, MTF1, MTMR4, MVK, MZF1, NAV2, NBAS, NCALD, NDUFS1, NDUFV1, NEU1, NEUROD2, NEUROG2, NF2, NISCH, NMBR, NMD3, NME2, NME3, NOD1, NOL8, NOX4, NPHP1, NPPC, NPTX2, NR0B2, NR2F6, NR5A2, NSF, NT5E, NUCB2, OGT, OPTC, OXSR1, P2RY1, PBRM1, PCSK5, PCSK6, PDCD10, PDCD2, PDE4DIP, PDGFC, PDHX, PDILT, PDZD4, PEBP4, PEX12, PEX13, PGGT1B, PGR, PHEX, PI4K2A, PLAA, PLCB2, PLCD3, PLD1, PLIN1, PLIN3, PLS3, POLG, PON2, POU4F1, POU4F2, PPP1R1A, PPP2R2D, PRDM1, PREPL, PRIM1, PRL, PROZ, PRPF8, PRPS2, PRRG2, PRSS2, PSENEN, PSMC3IP, PTBP2, PTPN4, PTPRK, PTX3, PUM1, RAB14, RAD54B, RANBP9, RAPGEF2, RASL11B, RAVER2, RBPJ, RCHY1, RCOR1, RELT, REXO1, RFX1, RGR, RHOB, RHOC, RHOG, RIN3, RIPK3, RIPK4, RIT1, RLN2, RNF10, RNF111, RNF128, ROBO2, ROBO4, ROR2, RPGR, RPL10, RPL21, RWDD1, S100A1, S100A2, SALL2, SAMD4B, SAMD8, SAR1A, SCAMP5, SCG2, SCN10A, SEMA4B, SERF2, SERPINB3, SERTAD1, SH2D1B, SHBG, SHC1, SIM1, SKA2, SKIC3, SLA2, SLC12A9, SLC16A8, SLC37A1, SLC4A2, SLC4A4, SLC4A7, SLC9A1, SMG7, SNX27, SPARCL1, SPDYA, SPEN, SPG21, SPRY1, SRP54, SSPN, ST7, STIM1, STRBP, SV2A, SV2B, TAF1, TAF3, TAMALIN, TBL1XR1, TCEA1, TEK, TERT, TES, TGM2, THBD, THBS2, THBS3, THPO, TIAM1, TJP3, TNFAIP1, TNFRSF18, TNFRSF19, TNIK, TNNI2, TNNT1, TOP2B, TOR1A, TOR1B, TP53AIP1, TPR, TRIM3, TRIT1, TRPM6, TSGA10, TUBB3, TUBG2, TXN, UBASH3B, UBC, UBE2A, UBE2D1, UBE2M, UBR1, UBXN2B, UBXN6, USH2A, USP1, VPS35, VPS39, WDR77, WEE1, WIPF3, WSB2, XCR1, YARS1, ZBTB48, ZCCHC7, ZFYVE9, ZNF410, ZNF417, ZNF707, ZNF764, ZP2, ZW10
Column: 12859_2017_1969_MOESM2_ESM.xls-Sheet1-Unnamed_16
Caption: Table 3. The precision, recall and F-measure of CPL algorithm based on RGFSN are 0.3**2**  PredictedComplex.xls is the prediction results of CPL algorithm based on RGFSN. (XLS 622 kb)

Genes (388): A1CF, AANAT, AARS2, AATF, ACAP1, ADAM15, ADAM33, AEBP2, AGAP2, AGRP, AHDC1, AKT3, ANGPTL1, ANK1, ANK2, ANKHD1, ANKZF1, AP1S1, APOH, APPBP2, ARHGAP9, ARHGEF4, ARPC5L, ASGR2, ASXL2, ATP5MG, ATXN7, BAG1, BCHE, BCL7A, BCL9, BCL9L, BEND5, BEX3, BMAL2, BRD4, BST1, CA4, CACNA1C, CASP9, CC2D1A, CCDC107, CCDC42, CCN1, CCN2, CCNA1, CCNO, CD2, CD24, CD28, CD79A, CDK14, CDK5RAP2, CDKN3, CFD, CGGBP1, CIB2, CIDEB, CLASP1, CLCN5, CLEC4F, CNKSR2, CNPY2, CNR2, CNTROB, COL11A1, COL18A1, COL1A1, COL20A1, CPNE4, CREB3L3, CRYAA, CSK, CTBP2, CTSC, CUX1, DAB2, DDX49, DDX5, DDX54, DEDD2, DEFA5, DFFA, DGCR6L, DHX58, DHX9, DLG4, DLX3, DNASE1, DNMT1, DPEP1, DST, DVL3, EEF1A1, EEF1D, EFNA5, EIF3J, EIF4E2, EIF5A2, ENOX1, EPB41, EPB41L3, EPM2A, ERC1, ESR2, FAF1, FAIM2, FAM162A, FAP, FBXW11, FCHO1, FKBP2, FMNL3, FMR1, FRS3, G6PD, GAD1, GATA3, GATA6, GATAD2B, GBA1, GDF9, GIGYF1, GNG10, GNG3, GNG5, GNGT1, GP6, GPC1, GPKOW, GPNMB, GPR26, GPRASP2, GRPR, GSTM4, GTPBP3, GUCY1B1, H2AZ1, H2BC11, H3C1, HBP1, HBZ, HDAC7, HMOX1, HOPX, HOXC9, HSFX1, HSPB8, HTR2C, ID4, IDUA, IFT140, IGFBP1, IK, IPO7, IQCN, ITIH3, JAK2, JUN, KIF5B, KLHL27, KLK13, KLK6, LBR, LCAT, LCMT1, LHX4, LHX9, LIPC, LMOD1, LPP, LRP8, LRRC1, LRRC23, LSM1, LSM4, LY96, MAGEA11, MAGI2, MAGOHB, MAOA, MAP2K7, MAP3K9, MAP4, MAPK8IP3, MARK3, MATK, MBD2, MCRS1, MCUB, METTL1, MLN, MPDU1, MSH3, MTAP, MTMR7, MX1, MYH1, MYO16, NAB1, NARF, NBPF3, NCOR2, NDUFS1, NEFH, NEIL1, NEURL4, NFE2, NFRKB, NGEF, NISCH, NKX2-1, NMBR, NMD3, NOM1, NOS3, NOVA1, NOX1, NPFF, NR2F6, NR4A2, NR5A1, NRF1, NRGN, NRK, NUP133, OAT, OGT, OLIG2, OMP, OPTC, PACSIN2, PARD3B, PARG, PAX8, PCBD2, PCGF2, PCNA, PCSK6, PDGFC, PDHB, PDZD11, PEX14, PHEX, PHLDA1, PIK3AP1, PIK3CA, PIK3R3, PIK3R5, PITPNC1, PIWIL4, PKP4, PLCD1, PLEK, PLXND1, PMEPA1, POFUT1, POLDIP3, POLR1A, POP5, POU3F3, POU4F2, PPP1R14A, PPP3CC, PRPS2, PRSS2, PRSS3, PSEN1, PSMC1, PSMD9, PSTPIP2, PTAFR, PTCD3, PTN, PTPN4, PTPRG, PURB, RAB4B, RAD54L2, RALBP1, RAP2A, RARA, RASGRF1, RAVER2, RBL1, RBMXL2, RECK, RELA, REX1BD, RFC1, RGS13, RHOC, RICTOR, RNF25, RNF32, RNF34, RNPEP, ROR2, RPL10, RPL9, RPLP1, RPS21, RREB1, SAMSN1, SCG2, SCMH1, SCN4B, SCN5A, SCNN1G, SEC24D, SEMA6A, SERP1, SERPINE1, SERTAD2, SETD2, SETD7, SFTPD, SGK1, SH2B1, SHD, SIK3, SIL1, SLC22A1, SLC22A2, SLC2A1, SLC40A1, SLC4A3, SMAD1, SMC1A, SMG5, SNAPC3, SOCS5, SPARCL1, SPEN, SPRED1, SRPK3, SS18L1, STT3A, STX4, TBPL1, TEK, TEX11, TFAP2A, TFPI2, TGFA, TGFBR2, THAP1, THPO, TIAL1, TNRC6B, TOPBP1, TPH1, TPR, TRAF5, TRAF7, TRIP11, TSKS, TSSK2, TSSK4, TUBG1, UCN, UHRF2, UNC5C, USH2A, USP11, USP13, USP20, VAMP3, VEGFC, WNK4, WWOX, XAF1, YIPF5, ZBTB7B, ZC3H7A, ZCCHC10, ZDHHC6, ZFP2, ZFPM2, ZFYVE9, ZNF107, ZNF354A, ZNF382, ZNF408, ZNF423, ZNF439, ZP3, ZWILCH
Column: 12859_2017_1969_MOESM2_ESM.xls-Sheet1-Unnamed_17
Caption: Table 3. The precision, recall and F-measure of CPL algorithm based on RGFSN are 0.3**2**  PredictedComplex.xls is the prediction results of CPL algorithm based on RGFSN. (XLS 622 kb)

Genes (360): AAGAB, ABCC8, ABCD3, ACIN1, ADAM10, ADAM28, ADCY10, ADRA1D, ADRA2C, AFDN, AGAP2, AIFM1, AKT3, ALX4, AMHR2, ANK2, APOM, APTX, ARFIP2, ARL4C, ASCL3, ASH1L, ASIP, ASPM, ASXL2, ATF6, ATG5, ATP1A3, ATP6V0D1, ATXN3, AUP1, BACE1, BAG1, BAIAP2, BAX, BCL6, BEND7, BKGD, BMAL2, BNIP1, BRI3, BST1, C4BPA, CABIN1, CACNA1B, CAMK2B, CASP1, CASP9, CCAR1, CCDC89, CCS, CD79A, CDC40, CDC42BPG, CDC42EP3, CDCA3, CDH18, CDH19, CDH24, CDK16, CELSR3, CEP250, CFL1, CHAC1, CHORDC1, CHRNA1, CHRNA2, CHRNB1, CHRNE, COL1A1, COL20A1, COMMD4, CPAP, CPNE6, CPSF1, CPSF4, CRYBA1, CRYBB3, CTSB, CTSF, CUTC, CXCR4, CYFIP2, CYP1A2, DAZL, DCUN1D1, DDAH2, DDX3Y, DEFB103A, DEGS1, DENR, DFFA, DHCR24, DHX9, DLGAP2, DLGAP4, DNMT3A, DPP6, DRC9, DTNB, EBAG9, EDARADD, EFNB3, EIF3F, EIF3G, EMX2, ENO1, ENTPD5, ESRRG, EXOC2, F10, F11R, F2, FAM32A, FAM76B, FANCD2, FBLN5, FBXO44, FBXO8, FNDC11, FSCN1, GABRG3, GAL3ST1, GALNT13, GATD1, GCSH, GFPT1, GHSR, GMEB1, GNAQ, GNG10, GNG3, GNG5, GOLGA3, GP1BB, GRM1, GSDME, GSTO1, GTF2H4, GUCA2A, GUCA2B, H2AC25, HBG2, HDAC10, HLA-B, HLA-E, HNF4G, HS1BP3, HSF2BP, HSF4, HSPB3, HTR1F, HTR2B, HTT, IAPP, IFNAR1, IGBP1, IL3RA, IMMT, INHBE, IP6K2, IQCN, JMJD1C, KAT2B, KCNF1, KIFAP3, KIR2DS2, KLHL27, KLK13, KLK4, KPNA3, KRT85, LAD1, LDB3, LEO1, LHX9, LOXL3, LRPPRC, LSM11, LY96, MAFB, MAP1B, MAP1LC3A, MAP3K12, MC5R, MED26, MED28, MERTK, MICAL3, MINPP1, MMP19, MNS1, MPDU1, MRPL38, MTG1, MTNR1A, MUC13, MX1, MYB, NDUFS1, NEFH, NEFM, NES, NEU3, NF1, NKX2-1, NR2F1, NRXN3, NSMAF, NUDT3, NUP133, NUP37, OGA, OPTC, PARP2, PAX7, PCBD1, PCP4, PCSK1, PCSK6, PCYT1A, PDE9A, PDGFC, PDGFD, PDPN, PFDN6, PHGDH, PHKG2, PIK3C3, PITX2, PIWIL4, PKD2L1, PKIG, PLEK, PLEKHA1, PLS3, PMP22, PMS1, POLG, POLH, POLR3C, POLR3D, PPP1R14A, PPP2R1B, PPP4C, PRDM1, PREB, PRKAA2, PRMT6, PRPH2, PSEN1, PSTPIP1, PTGER2, PTPRM, PYY, RAB33B, RAB4A, RAD9B, RAP1GDS1, RBM10, RCAN3, RECK, RGN, RHO, RHOG, RIN2, RNF114, RNF2, ROBO4, RPIA, RPL10, RPL11, RPL4, RPP40, RPRD1B, RRAS, RSL24D1, RTL8A, SAA1, SCG2, SEMA4B, SEMA4D, SERPINB4, SH2D1B, SH3BGRL3, SH3BP1, SHMT2, SKIC8, SKIL, SLC12A1, SLC12A2, SLC1A6, SLC4A2, SLIT2, SMPD1, SMS, SNRPA, SNRPN, SOX13, SP4, SPAG1, SPON1, SSBP3, SSBP4, SSX4, STAG1, STAM, STIM2, STRBP, STX3, SUZ12, SYT11, TADA2A, TAF4, TAF7, TAOK3, TBX19, TCF12, TEKT4, TES, TFB1M, TGFA, THAP1, THBS3, THOC5, TMED1, TMEM123, TMEM8B, TPH1, TRAF3, TRAK2, TRIP11, TRPV6, TSEN15, TSEN34, TSHR, TSPYL2, TUBB1, TWF2, TWIST1, TWIST2, UBASH3A, UBN1, UBXN4, UNC13B, USH2A, USP54, VAMP3, VNN2, VPS35, WDR25, WNT7B, XCL1, XCL2, YTHDC1, ZBTB2, ZCCHC13, ZFYVE9, ZNF607, ZSCAN16
Column: 12859_2017_1969_MOESM2_ESM.xls-Sheet1-Unnamed_18
Caption: Table 3. The precision, recall and F-measure of CPL algorithm based on RGFSN are 0.3**2**  PredictedComplex.xls is the prediction results of CPL algorithm based on RGFSN. (XLS 622 kb)

Genes (323): ACMSD, ACTR1A, ADAM9, AGL, AGR3, AHSA1, AK2, ALX4, APPBP2, ARHGAP9, ARHGDIA, ARID5A, ARL4C, ATG7, ATP4B, ATP6V1F, ATR, AUP1, AVEN, BCL2L13, BHLHE40, BHLHE41, BMAL2, BRD4, BRD8, BRIP1, BTBD1, CA6, CAP2, CAPNS1, CAVIN2, CBY2, CCR9, CD1B, CD200R1, CD28, CD46, CDC42EP3, CDK16, CDKN3, CENPA, CENPF, CGGBP1, CHD6, CHN1, CHRDL2, CHRNA2, CHRNA5, CIITA, CKAP2, CLASP2, CNR2, COG2, COL1A1, COPG2, CORT, CPSF7, CR2, CRY1, CSTA, DCAF6, DDAH2, DDX24, DFFB, DGCR6L, DMC1, DNAJC5, DPP7, DPYSL2, DRG1, DUSP7, DYNC1H1, EFNB3, EGFR, ELP1, EPS8L2, ETNK2, FA2H, FANCB, FAS, FASN, FAT4, FBXO3, FBXO8, FBXW11, FMNL2, FNTA, FOLR1, FOXC1, FRS2, FSD1, GABPA, GALT, GAPDH, GBF1, GLP1R, GLUL, GMEB1, GNL3, GOLGA3, GOLM1, GPD1, GRB7, GRIA3, GSC, GTF2F1, GTPBP1, HDAC9, HEATR1, HLA-A, HLA-DQA1, HMG20A, HMGCL, HPCA, HTR3A, HTR6, IFNA8, IFNGR2, IGFBP5, IGSF9, IL4, IL7, ILK, IMP4, INHBC, INPP5B, INPP5E, IQCN, IRF2BP1, ITPRIP, JAK3, JAKMIP1, JAKMIP2, KCND2, KDM5D, KPNA4, KPNB1, KPTN, KRR1, KSR1, LFNG, LHX9, LPP, LRP6, LSM4, LTB, MAML1, MAN2B1, MAP1A, MAP2K3, MAP3K13, MAP7, MAPK3, MATK, MATN1, MEA1, MN1, MRPL38, MRPL44, MSH2, MT1F, MTF1, MX1, MYB, MYH1, MYH14, MYO3A, NCALD, NCKAP1, NET1, NEURL2, NFIC, NKIRAS1, NLGN1, NOL3, NOXO1, NRG1, NSMAF, NSUN4, NTS, NXF3, OAT, OTX2, PAFAH1B3, PALB2, PALS1, PARD3B, PCP4, PEBP1, PEX14, PHB1, PHLDA1, PIK3R3, PIM3, PIP4K2C, PITPNM1, PLA2G5, PLAC8, PLP2, PMEPA1, PMS2, POLD4, POLG, PPFIA3, PPIF, PPIG, PPP1CB, PPP1R1A, PRKCA, PRL, PRPS2, PSG1, PSMB3, PSMD9, PSTPIP1, PTAFR, PTGER3, PTPRG, PUM1, RAB11A, RAB11FIP1, RAB25, RAB4B, RAD54L2, RAD9A, RALBP1, RANBP1, RAP2A, RASGRP2, RBL1, RBM17, RBMS1, RDH5, RENBP, RGN, RGR, RGS9, RHBDF1, RNF32, RNF34, ROBO2, RPGRIP1, RPL4, RPS11, RPS13, RPS20, RRN3, RSBN1, RSL24D1, RXFP4, SCG2, SDSL, SEL1L3, SEMA4D, SIPA1L1, SIX6, SKIC3, SLC22A24, SLC25A17, SLC25A38, SLC4A2, SLCO1C1, SLPI, SMS, SNRK, SNRPC, SOX11, SP140, SPRED2, SRGAP1, SRGN, SSX2, ST6GALNAC2, STAG2, STK39, SUCLG1, SUPT7L, TACC2, TAF6, TANC1, TBPL1, TBX4, TEAD3, TEC, TERF2, TERT, TESC, TFAP2A, TFCP2, THAP10, THBS3, THPO, TIFA, TJP2, TLX3, TNNI1, TOMM34, TOP2B, TOP3B, TPO, TRIP12, TSEN2, TUBB3, TWF1, TWF2, TWIST1, UBASH3A, UBE2A, UBTF, UHRF2, UNC5A, USP1, VANGL1, VCPIP1, VSNL1, WAS, WDR62, YRDC, ZC3H7B, ZCCHC14, ZNF410, ZNF607, ZNHIT1
Column: 12859_2017_1969_MOESM2_ESM.xls-Sheet1-Unnamed_19
Caption: Table 3. The precision, recall and F-measure of CPL algorithm based on RGFSN are 0.3**2**  PredictedComplex.xls is the prediction results of CPL algorithm based on RGFSN. (XLS 622 kb)

Genes (296): ABCB4, ADAM9, ADRA2B, ADRM1, ANAPC5, ANKZF1, AP2M1, AP4M1, ARHGDIB, ARHGEF18, ARHGEF5, ARL2, ASCC3, ATP6V0A2, BATF3, BCL10, BCL9L, BIRC5, BLNK, BNIP3L, BRD4, BRMS1, BST1, C1QBP, CA8, CAPNS1, CCAR1, CCNK, CD28, CDA, CDC25C, CDC5L, CELSR3, CHD4, CHRNA1, CHRNE, CHST1, CHST4, CHTF8, CLP1, CPSF1, CPSF2, CPXM2, CSN1S1, CSN2, CSNK1G1, CSTF1, CTDSP2, CTRB1, CTRL, CUX1, CYP19A1, DCTN5, DDIT4, DMBX1, DNAAF4, DNAJA1, DNAJA3, DNAJC14, DNER, DOT1L, EDA2R, EGFL6, EIF1, EIF1AY, ELAVL1, EML3, EMP3, ENO2, ENTPD1, ERAS, ERP29, F11R, FAM76B, FASTKD5, FBXO6, FBXO7, FCGR3A, FCN2, FLAD1, FRS3, FTL, FZD1, GBA1, GDF9, GIGYF2, GJB1, GMEB1, GNAT1, GNG2, GNGT2, GPSM2, GRHPR, GSC2, GSTP1, GTF3C4, GUCY1A1, HBP1, HLA-DOA, HLA-DOB, HNF4G, HSF2BP, IBTK, IDO1, IFNGR2, IGF1, IKZF3, IL3RA, IL9, INHBC, INPP5A, INPP5B, IP6K1, IP6K2, IPO8, ITPRIP, KCNG2, KCNG4, KDM5B, KHDRBS3, KIAA0319, KIAA1191, KIF5C, KLHL20, KLK1, KNG1, KPNA2, KRT10, LCAT, LGALS13, LGALS7, LHX9, LIMS1, LIPC, LIPT1, LMOD1, LONRF3, LOXL3, LRP6, LSM3, LY96, MAGEA11, MAGEE1, MAP2K7, MCM2, MCM3, MED13L, MGAT1, MPO, MRPL4, MTA2, MTUS2, MUC7, MVK, MYB, MYBBP1A, MYL12A, NAA11, NCF1, NDFIP1, NEFL, NEURL2, NLK, NOC4L, NOX4, NOXO1, NR2F1, NR2F2, NTSR2, NUDT10, NUDT3, NUP43, OAT, ORM1, PA2G4, PARVA, PCBD1, PCSK6, PDE4D, PDE4DIP, PDHA2, PDILT, PDZD4, PEX2, PHYH, PIGA, PIGC, PIK3R3, PIWIL4, PLEK, PMS1, POLR1B, POLR1C, POLR1D, POLR3C, POU3F1, PPIE, PPM1F, PPP3CA, PPP3CC, PROS1, PRPH2, PSEN1, PTBP2, PTHLH, RAPGEF2, RAPGEF5, RBM14, RCHY1, RDH5, RGS16, RINT1, RNASE6, RNF32, RPL10, RPL23A, RPL7A, RPRD1B, RUNX1, RUNX3, RYR2, SAR1A, SCD, SCIN, SCN10A, SCYL3, SEC24D, SELP, SEMG1, SEZ6, SFRP1, SGSM2, SH2D1B, SIK1, SKIC8, SLC12A9, SLC1A6, SLC22A3, SLC26A3, SLC2A1, SMC1B, SMC3, SMURF2, SNRPB, SNTB2, SORT1, SOX13, SPAST, SPATA46, SPTLC2, SREBF1, SRGAP1, SRPK3, STBD1, STIM1, STRADA, TAF1L, TBPL1, TCF25, TGS1, THAP1, THY1, TIAM1, TLX2, TNKS2, TOP2A, TRAF7, TRAK1, TRIM22, TRIM25, TSKU, TUBB3, TWIST1, UBE2E1, UBE4B, UBLCP1, UBR2, UCN, UNC5A, VASN, VEGFC, VEGFD, VPS11, WDR1, WDR44, WIZ, WSB2, YY1AP1, ZBTB2, ZCCHC17, ZNF101, ZNF384, ZNF423, ZNF473, ZNF646, ZW10
Column: 12859_2017_1969_MOESM2_ESM.xls-Sheet1-Unnamed_20
Caption: Table 3. The precision, recall and F-measure of CPL algorithm based on RGFSN are 0.3**2**  PredictedComplex.xls is the prediction results of CPL algorithm based on RGFSN. (XLS 622 kb)

Genes (279): AFP, AGRP, ANAPC5, ANXA11, API5, APOM, APPBP2, ARHGDIA, ARHGEF10L, ARHGEF18, ARL4D, ARMC7, ARRB2, ATF6, ATP5MK, ATP6V0A4, BATF3, BIRC3, BRD4, BSPRY, CAMLG, CARD14, CARD8, CARM1, CCAR1, CCDC137, CCNA1, CCND3, CCNK, CD86, CDH10, CDHR2, CELA1, CETP, CFD, CFLAR, CGN, CHN1, CLEC5A, CLIP1, CPNE4, CSF2RA, CSN2, CSNK1A1L, CTBP1, CTBP2, CYP1A1, DCTN3, DDIT4, DDX1, DDX19B, DENND2B, DHCR24, DHX9, DLL1, DPP7, DPYSL2, DYNC1I1, DYNLT1, EBI3, EMP3, EN1, ENC1, ETF1, ETV6, EXOC1, F2R, F8, FAS, FBXO21, FBXO3, FBXW11, FKBPL, FMR1, FOXD3, FSCN1, FTL, GAA, GAL3ST1, GALNT11, GALNT14, GMEB1, GNGT2, GPC1, GPR151, GRHPR, GRIN2A, GRM5, GSTP1, GTF2H1, GTF2IRD1, GTPBP3, GUCY2C, HDHD2, HIGD1B, HLA-DOB, HMG20A, HNF4G, HNRNPH3, HOMEZ, HSF2BP, HSPA5, IAPP, ICAM1, IDH3A, IDUA, IFT140, IFT88, IKZF4, IL13RA2, IL1RN, IL7, IMP4, INHBC, INO80C, INPP5A, JAKMIP1, JUNB, KCNG3, KDM5B, KIAA0232, KIF13B, KIR3DL2, LDLRAP1, LGALS2, LIM2, LPL, LRRC1, LSM1, LSM4, LTB4R, MAGEH1, MAPK1IP1L, MAPK9, MAPT, MARK1, MATN3, MCM2, MCM3, MFAP2, MMP15, MON1A, MPZ, MS4A1, MS4A7, MSTN, MT-ND4, MUC7, MUS81, MXD4, MYH1, MYL12B, NCAPG2, NCF2, NDC80, NDUFV3, NEFH, NFE2L3, NFIC, NME4, NOL11, NOVA1, NUP133, OGT, PA2G4, PAG1, PANK4, PARD3B, PARG, PARP10, PCM1, PDGFD, PFKM, PHLDA1, PIGR, PIGU, PIK3CG, PIK3R3, PIP4K2C, PITPNM3, PITX1, PKIA, PLEK, PLK3, PLXNB1, PMS1, PNOC, POLE, POLR3D, POU3F1, PPP1R13B, PPP1R8, PRL, PRPF40B, PSG1, PSG5, PSMC5, PWP2, RAB13, RAB26, RAB27B, RAB4B, RAI14, RALBP1, RAMP1, RAPGEF6, RASA2, RBL1, RECK, RHO, RNF11, RNPS1, ROBO2, RPGRIP1, RPL10A, RPL35A, RPL6, RPRD1B, RPS6, RSL24D1, RUNX3, RXRA, SAFB2, SCYL1, SEL1L3, SELL, SH3D19, SKA1, SKP1, SLC22A9, SLC25A11, SLC27A5, SLC9A1, SMAD6, SMARCC1, SOD3, SORT1, SPOP, SRPRB, SS18L1, STX2, SUCLG2, SUPT4H1, SYNRG, TBC1D7, TBPL1, TEC, THAP1, THBS3, TIAM1, TIMM23, TINF2, TNIK, TNIP2, TRAPPC4, TSSK4, TUBA1C, TUBA8, TUBGCP2, TWF2, TWIST1, UBE2E1, UBOX5, USH2A, USP8, WAC, WDR13, WHR1, WNK1, WWOX, XCL1, ZC3H12A, ZDHHC3, ZNF165, ZNF197, ZNF287, ZNF585B, ZNG1B, ZP3
Column: 12859_2017_1969_MOESM2_ESM.xls-Sheet1-Unnamed_21
Caption: Table 3. The precision, recall and F-measure of CPL algorithm based on RGFSN are 0.3**2**  PredictedComplex.xls is the prediction results of CPL algorithm based on RGFSN. (XLS 622 kb)

Genes (251): ABCB4, ACADM, ACTA2, ADAM10, ADAMTS4, AGK, AIMP2, ALS2CL, ALX1, AMOT, ANKZF1, AP4M1, APBA1, ARHGEF3, ARHGEF9, ARPC5L, ATP23, AVEN, BCL10, BIRC2, BLNK, BMF, BMPR1B, BRD1, C1QBP, C4BPB, CA12, CA8, CAPNS1, CASP1, CASP14, CCDC137, CCDC47, CCDC6, CCDC88C, CCNB1IP1, CD27, CD7, CD80, CD84, CDAN1, CDC25A, CDC5L, CDKN3, CEBPA, CEBPG, CEP350, CGN, CHN1, COL1A1, COL5A3, COMMD4, COPS7B, COX6C, CRYBB3, CSF2RA, CTRB1, CWC22, CYP19A1, DBN1, DDX42, DIO2, DLG5, DLGAP4, DNASE1, DOC2A, DPCD, DRG1, DTL, DTX3L, EDARADD, EEF1A1, EIF2B5, ELL2, ELP1, EMILIN2, EP300, EPM2A, EYA3, FLNA, FOXD3, FZD5, GAB3, GAD1, GALNT11, GAS2, GFRA2, GNGT1, GRM1, GRM2, GTF3C4, GUCA2B, H2AX, H2AZ1, HBB, HOXB8, HPF1, HPN, ICAM1, IDUA, IKZF1, IKZF4, ILK, INO80B, INPP5E, IPO11, ITIH2, KCNA10, KCNJ5, KIF20A, KIR2DL2, KLF11, KLK13, LDLRAP1, LHX9, LIMK1, LIN7B, LSP1, LTBR, MAFB, MAGEB4, MAGOH, MAOA, MAP4K4, MATK, MED13, MED13L, MED14, MFAP2, MGAT1, MICAL3, MKI67, MNT, MSX1, MT1H, MXD1, MYH7, NAB2, NEK6, NLRP3, NME2, NOVA1, NR0B1, NR2F6, NTRK2, NTSR2, NUP153, NUP37, OLIG2, OTUB1, OXSR1, PALLD, PARVA, PC, PCBD1, PCLO, PCSK5, PDGFD, PGM5, PI4KB, PIGA, PIK3CD, PITPNM3, PKNOX1, PLD1, PLEK, PLS3, PNMA1, POLB, PPHLN1, PPIF, PSMD9, PTGER2, PTH2R, PUF60, QSOX1, RAB27A, RAB33B, RAB4B, RASA2, RBBP6, RBL1, RBMS1, RCHY1, RECK, RGS9BP, RINT1, RNF115, RNF41, RPS6KA1, RPS9, S100A1, SALL1, SAMD4B, SAP30L, SAR1A, SCEL, SCNN1D, SEMG2, SERF2, SERPINB13, SFRP2, SH3BP5, SLC4A2, SLC5A7, SMAD7, SMARCE1, SMPD4, SMS, SMURF2, SNW1, SNX22, SOSTDC1, SPOP, SPRR1A, SREBF1, SSR4, STK25, SUDS3, SYCP3, TAF1, TAF10, TAOK3, TBC1D7, TBPL1, TEAD2, TEAD3, TERF2, TESK2, TIMM8A, TLX1, TMPRSS11A, TNIK, TNRC6B, TPR, TSSK4, TTC19, TUBA1A, UGCG, UGGT1, USP16, VDAC3, WASHC2C, WIPF1, ZBTB7B, ZFYVE9, ZMIZ1, ZMYM6, ZNF592, ZNF609, ZNF91
Column: 12859_2017_1969_MOESM2_ESM.xls-Sheet1-Unnamed_22
Caption: Table 3. The precision, recall and F-measure of CPL algorithm based on RGFSN are 0.3**2**  PredictedComplex.xls is the prediction results of CPL algorithm based on RGFSN. (XLS 622 kb)

Genes (242): ABI3BP, ACAP1, AGR2, AHDC1, AKT3, ANAPC1, ANGPTL3, ANKRD13B, APBB2, APEH, ARHGAP8, ARPC5L, ASB9, ATP6V1E1, BAHD1, BATF2, BAZ1A, BCL2L11, BRCC3, BST1, C6orf47, C8B, CACNA1S, CACNG3, CAPNS1, CARD18, CARS1, CCL15, CCNA1, CD28, CD40, CD46, CD5L, CDC20, CEBPE, CEP43, CGN, CHGA, CHMP1B, CLASP2, CLIC3, CNPY2, CNST, COL23A1, COL4A4, COL5A3, COPE, COTL1, CRHR1, CSN1S1, CWC25, DDIT4, DOCK10, DOCK3, DTX3L, DYDC2, DYNLT3, EFHC1, EIF2AK2, EIF5A2, EPB42, EPHA8, ERP27, ETV4, ETV5, F9, FAF1, FANCA, FANCD2, FBXL5, FBXO33, FBXO34, FOXP3, FZD7, GABPA, GABRR1, GALNT13, GALNT14, GDF9, GEM, GMEB2, GRHPR, GRK1, GTF2H4, GTPBP3, GUCA2B, GUCY2C, H1-2, H3C1, HDAC4, HLA-DRB5, HMG20A, HNRNPR, HPF1, ICAM3, ID2, IL2, IL9, IMP4, INTS11, IP6K2, IRS1, ISOC2, ITGB1BP1, ITIH3, KAT2A, KCND1, KCNG2, KCNJ5, KHDRBS3, KIAA0232, KIF5A, KIFAP3, KLF4, KPNA2, KRT14, LAMB1, LCMT1, LRPPRC, LSAMP, LYN, MAML1, MAN1C1, MAN2B1, MAP4K3, MAPRE3, MAST3, MATN1, MBD6, MCM3AP, MECOM, MED12, MEOX2, MEX3D, MN1, MON1A, MRPL38, MS4A3, MT1G, MTMR4, NCF2, NCOA7, NEK8, NOL3, NRG2, NXPH1, OGT, OSBP2, OSGEP, PARP11, PCM1, PDCL2, PHB2, PHGDH, PIGA, PIWIL4, PLA2G2A, PLEK, PLSCR3, PMS1, PNRC1, PNRC2, POLR1G, PRKN, PRLH, PRPF3, PRPF40B, PSME3, PTMS, PTPN5, RAB27A, RAB33A, RAD54L, RAD9A, RBBP7, RBM12, RBMS1, RBMX, RECQL4, RFC1, RHOG, RNF130, RNF32, RPH3A, RPL29, RPRD1B, RPS6KC1, RUNX1T1, SALL1, SAP18, SCOC, SECISBP2, SELL, SERPINB6, SH2D1B, SH3GL3, SIRT3, SIX3, SLC22A1, SLC22A6, SLPI, SMARCC2, SMS, SNW1, SORT1, SP4, SPAG8, SPATA46, SPOP, SPTBN2, SRA1, SRPK1, SUCLA2, SYT17, TAF11, TAF6L, TES, TFRC, TIAL1, TNFAIP6, TNFSF4, TRIM38, TRIP12, TST, TTF1, TTPAL, TWF1, TWIST2, TXNIP, UBA1, UBE2K, UGCG, UNC5CL, VPS11, WDR3, WDTC1, YRDC, YTHDC1, YY1, ZBTB2, ZDHHC6, ZW10
Column: 12859_2017_1969_MOESM2_ESM.xls-Sheet1-Unnamed_23
Caption: Table 3. The precision, recall and F-measure of CPL algorithm based on RGFSN are 0.3**2**  PredictedComplex.xls is the prediction results of CPL algorithm based on RGFSN. (XLS 622 kb)

Genes (229): ABCB11, ACTN4, ANAPC1, AP2A2, AP3B1, APPBP2, ARFIP2, ARHGEF3, ARL4D, ATXN7, BBS2, BRDT, BRF2, C4A, CACNA1S, CACNG3, CAMP, CAND2, CARD18, CASKIN1, CCDC88C, CCNF, CCT6A, CD55, CD79A, CDC42EP3, CDH18, CDK14, CDK16, CEP43, CHGA, CHRM1, CHRNA1, CIDEB, CLIC4, CLNS1A, CPNE7, CTBP2, CTNNBIP1, DACH2, DHCR24, DHRS1, DHX58, DOK7, DPCD, DPPA2, DRG2, EDAR, ELOA, EPB41L3, EPHA1, ERMAP, ESR2, ETV6, EXOC1, FAIM2, FARSA, FBL, FDXR, FGD4, FLG, FURIN, FXYD3, GAA, GMEB2, GNG3, GPRASP2, GSC, GSTP1, GUCA2B, HCK, HIGD1B, HLA-DQA1, HRC, HSFX1, HSP90AA1, HTT, ICAM5, IDUA, IFIT1, IFNGR2, IFT80, IKZF4, INTS11, IREB2, IRF2BP2, IRS4, ITGA2, ITGA2B, ITPRIPL1, JUNB, KCNMA1, KCTD17, KIFAP3, KIR3DL2, KLK13, KPNA2, KRT16, LIG1, LIN7A, MAGEE1, MAP4, MAPK4, MAPK9, MARK3, MC5R, MCM2, MCTS1, MED1, MFAP2, MFAP5, MFN2, MINK1, MMP19, MPP2, MRTFA, MT-ND3, MTOR, MTUS1, MYCN, NCAPD3, NCF2, NDUFV2, NEFM, NEURL4, NFAM1, NLGN3, NOC4L, NOX4, NRSN1, OC90, OGFOD2, OMP, OSTM1, OXSR1, P2RX3, PA2G4, PAIP1, PAIP2, PARD3B, PCGF1, PCIF1, PCM1, PDHX, PHPT1, PIGQ, PIGR, PIK3C3, PKIA, PKN1, POLD2, POLG, POLR1G, PPP2R1A, PRLR, PROX1, PSEN1, PSMC3, PTP4A2, PTPN14, PTPN4, PTPRN, PURB, RACGAP1, RAD9A, RAMP3, RASL12, RBMS1, RETREG2, RGS19, RND1, RND2, RNF31, ROM1, RPL12, RPL23A, RPS14, RPS28, RPS4X, RPS6KA4, RPS6KA5, RPS6KC1, RSRC1, SEC23B, SERP2, SERPINB9, SF3A1, SFRP2, SIK1, SIL1, SLC17A1, SLC25A36, SLIT2, SMAD2, SNRNP200, SNX27, SORT1, SPAG7, SPAST, SPNS1, SPON1, SPRR3, STAG1, TACC1, TACC3, TAF10, TBC1D25, TBL1X, TBPL1, TELO2, TLE4, TNFRSF10A, TP53RK, TRAP1, TRIM39, TRPM7, TXN, UBE2K, UBE2M, UCN2, UGCG, VSIG4, WASHC3, WEE1, XCL2, ZCCHC7, ZFP2, ZNF341, ZNF423
Column: 12859_2017_1969_MOESM2_ESM.xls-Sheet1-Unnamed_24
Caption: Table 3. The precision, recall and F-measure of CPL algorithm based on RGFSN are 0.3**2**  PredictedComplex.xls is the prediction results of CPL algorithm based on RGFSN. (XLS 622 kb)

Genes (217): ADAM12, ADAM23, ADI1, ADM, AKAP7, AMBRA1, AMPD1, ANKRD13A, ANKRD13B, ATP23, ATP5F1A, ATP6V1D, BAZ1A, BIRC3, BLMH, C11orf65, C1orf174, CA2, CA6, CACNA1S, CACNG2, CAPNS1, CASKIN1, CBY1, CCAR1, CCDC50, CCDC88A, CD84, CDC26, CDHR2, CGN, CHGA, CIDEA, CIP2A, CLDN1, CLIC3, COPG2, COPZ1, CRIP1, CST5, CSTF1, CUBN, DCAF7, DCLRE1C, DDAH2, DHX34, DLX4, DPP4, DUSP5, DUSP6, DYRK1B, EEF1A1, EMP3, ENO1, ERP44, FGD4, FGF2, FKBP2, FMNL2, FOXD3, FXR1, GABPA, GFRA2, GGTLC1, GIGYF2, GKN2, GMEB1, GMEB2, GRAP2, GRM1, GRM2, GRP, GUCY2F, GYG1, HDAC1, HDHD5, HOXB4, HOXB7, HUNK, ICAM5, IDUA, IGBP1, IGFBP5, IL13RA2, INO80B, IP6K2, IRF1, IRF8, ISG20L2, JAZF1, KCND1, KCNJ4, KCNN4, KCNQ1, KIAA0232, KLF2, KLHL12, KRT19, KRT31, LFNG, LIPE, LRP5, LYPLA1, MAP3K2, MAPRE3, MATK, MBD1, MBD5, MBTPS1, MCM3, MECOM, MFAP1, MID1IP1, MRPL44, MRPS18B, MS4A1, MT-CO2, MTR, MTUS1, MYL12B, MYO10, NCF2, NCKAP5, NCR3, NEIL1, NKIRAS1, NME2, NR0B1, NUMBL, NUP133, OPN4, PABPN1, PAIP1, PCDH18, PDE4DIP, PFKFB2, PHB2, PHF21A, PHKG2, PHPT1, PIGQ, PIK3C2A, PKLR, PKN1, PLA2G2A, PLA2G7, PLAC8, PLK4, POLD3, POLR3A, PRKD2, PRPSAP1, PSMC2, PSMC6, PTPRN, PTPRZ1, RAB8A, RAD23B, RETREG2, RHOG, RINT1, RND2, RPS16, RPS19, RPS6, RPS6KA6, RXRG, RYR1, SATB2, SCEL, SEC24D, SERGEF, SLC12A9, SLC25A11, SLC26A6, SMC1A, SMURF2, SPDEF, STAG1, STIM1, STK3, TAF5, TBCE, TBL1X, THNSL2, TIFA, TLE2, TMOD2, TMSB4X, TNK1, TNNT2, TOPBP1, TP53AIP1, TPH1, TRAPPC2, TRIM28, TRIP6, TRPC1, TRPM7, TRPS1, TSKU, TYRO3, UBC, UBN1, USF2, VAMP3, VSTM2L, YIPF5, YME1L1, YTHDC1, YY1, ZC3H10, ZDHHC17, ZMYM2, ZMYND19, ZNF239, ZNF334
Column: 12859_2017_1969_MOESM2_ESM.xls-Sheet1-Unnamed_25
Caption: Table 3. The precision, recall and F-measure of CPL algorithm based on RGFSN are 0.3**2**  PredictedComplex.xls is the prediction results of CPL algorithm based on RGFSN. (XLS 622 kb)

Paper: PMC5751769 (part 6 of 10)
